Gene lists read by software from the paper's tables and supplementary files (Rummagene). Names were converted to human gene symbols, whatever the organism studied; row order is not kept.

Genes (5): CA2, CEACAM1, CHGB, KRT20, TFF2
Column: 41467_2024_47227_MOESM3_ESM.xlsx-Sheet1-diffmix

Genes (252): ADAM9, AGR2, ANG, ANO7, ANXA3, APPL2, ARF4, ARFGAP1, ARFIP2, ASNS, ASPH, ATOH1, ATP2C2, B3GNT5, B3GNT7, BCAS1, BCAT2, BET1, BHLHE40, BSCL2, C2CD2L, CALR, CAMSAP3, CANT1, CAPN8, CAPN9, CAPNS1, CBFA2T3, CCND3, CD9, CDK5RAP3, CGREF1, CHRM1, CHST4, CLPTM1L, CLTB, COPB2, COPG1, CREB3L1, CREB3L4, CRELD2, CSRP1, DCBLD2, DDOST, DNAJB11, DNAJC10, DNAJC3, EDEM1, EDEM2, EDEM3, EHD4, EIF2AK3, EIF2AK4, EIF4EBP1, ERGIC1, ERN2, F2RL1, FAM114A1, FAM174B, FAM3C, FCGBP, FHL1, FKBP11, FRY, FUT4, FXYD3, FYRD1, GAL3ST2, GALE, GALK2, GALNT10, GALNT12, GALNT3, GALNT4, GALNT5, GALNT6, GALNTL6, GCNT3, GFI1, GMDS, GMPPA, GMPPB, GNE, GOLGA5, GOLGB1, GOLM1, GOLPH3L, GPR20, GSN, GUCA2A, GUK1, HDLBP, HERPUD1, HGFAC, HID1, HOMER2, HPD, HSP90B1, HSPA5, HYOU1, ID4, IKBIP, ITGA2, KCNH3, KCNK6, KCTD14, KDELR3, KIF13A, KLF4, KRTCAP2, LAMC2, LIPH, LITAF, LMAN1, LSS, MANF, MANSC1, MCF2L, MIA3, MKNK2, MLLT3, MLPH, MUC2, MYO5C, NAGA, NFKB2, NIPAL2, NUCB1, ODF2L, OSBPL2, OSTC, P2RX4, PACSIN1, PARM1, PCK1, PCSK7, PCSK9, PDIA3, PDIA4, PDIA5, PDIA6, PDXDC1, PGM3, PLAUR, PLCB1, PLLP, PPIB, PTPRR, PYGB, PYROXD1, QSOX1, RAB27B, RAB3D, RAMP1, RASA4, RASD2, RASEF, RASSF6, RCAN3, RELL1, REP15, RFC1, RNF39, RPN1, RPN2, S100A14, S100A16, S100A6, SAMHD1, SCAMP1, SCIN, SDF2L1, SEC16A, SEC23B, SEC24D, SEC61B, SEC61G, SGSM3, SH3BGRL2, SH3BGRL3, SH3PXD2A, SIDT1, SIL1, SLC10A7, SLC16A6, SLC17A9, SLC22A15, SLC22A23, SLC35A1, SLC35C1, SLC37A1, SLC39A11, SLC41A2, SLC50A1, SLC7A4, SMIM14, SMIM3, SMIM5, SPATS2L, SPCS3, SPDEF, SPINK4, SPPL2A, SRD5A1, SRM, SRP72, SRPRB, SSR4, ST3GAL1, ST3GAL6, STARD3NL, STK38L, STXBP6, SYBU, SYTL2, SYTL4, SYVN1, TC2N, TDRD7, TFCP2L1, TFF3, TINAGL1, TM9SF2, TM9SF3, TMED3, TMEM123, TMEM183A, TMEM214, TMEM63A, TMPRSS2, TNFRSF21, TNK2, TOM1L1, TOR3A, TPCN1, TPD52, TPSG1, TRAM1, TRIM47, TSLIG3A, TSPAN1, TTC39A, TVP23B, TXNDC11, TXNDC5, UAP1, UBA7, UFSP2, UGGT1, UGP2, ZBP1, ZBTB8A
Column: 41467_2024_47227_MOESM3_ESM.xlsx-Sheet1-GOBLET_Nusse_2018

Genes (310): ABAT, ABCC2, ABCD3, ABCG2, ABCG5, ABCG8, ABHD3, ABR, ACAA2, ACAD11, ACADM, ACBD4, ACE, ACE2, ACOT11, ACOX1, ACSL5, ACTN4, ACY1, ADAMTSL5, ADH4, ADIPOR2, ADTRP, AGMO, AGPAT2, AHNAK, ALAS1, ALDH18A1, ALDH1A1, ALDH1L1, ALDH9A1, ALDOB, ALPI, AMN, ANPEP, APRT, AQP11, ARG2, ARHGAP26, ATP1A1, ATP6V0A2, BAIAP2L1, BCHE, BCL2L15, BCO2, BPNT1, CASP6, CASP7, CAST, CBLC, CCL25, CCS, CD36, CDA, CDC42EP2, CDH17, CDKN2B, CEACAM20, CHP2, CIDEB, CKB, CMBL, COBL, CORO2A, CRAT, CREB3L3, CST6, CTSS, CYB5B, DAB1, DECR1, DGAT1, DGAT2, DGKQ, DHRS11, DNM1, DPEP1, DQX1, DUSP12, EDN2, EDN3, EHHADH, EMP1, ENO1, ENPEP, ENTPD5, EPHA1, EXOC3L4, EZR, FAAH, FABP1, FAHD1, FAM3B, FAM78A, FEZ2, FMO5, FRK, GALM, GALT, GCNT2, GGACT, GGT1, GNA11, GNG12, GPD1, GPR155, GPT, GSTK1, GSTM3, GUCD1, HACL2, HADH, HADHA, HAGH, HDHD3, HECTD3, HKDC1, HNF4G, HPGD, HSD17B2, HSD17B4, HSD17B6, IDH1, IFNGR2, IGSF9, IL18, IRAK2, ITGA3, ITPK1, KBTBD11, KCNK5, KHK, KIFC3, KLC4, KRT20, LAD1, LGALS3, LIPE, LMBR1L, LPCAT3, LRP1, LRRC19, MAF, MALL, MAOA, MAOB, MCU, MEP1A, MEP1B, MICAL2, MME, MNMIP1, MOCOS, MOGAT2, MPP1, MS4A10, MTTP, MVP, MYL12B, MYLK, MYO1D, MYO5B, NAALADL1, NAT8, NET1, NLRP6, NPC1L1, NR1I3, OCM, OGDH, OPTN, OSGIN1, PAPSS2, PAQR7, PCCB, PCSK5, PCYT1A, PEPD, PEX11A, PEX19, PFKFB4, PGD, PGM2, PLA2G12B, PLD1, PLIN3, PLS1, PM20D1, PPARGC1A, PPP1R14D, PRAP1, PROZ, PTDSS1, PTK6, PTPRH, PTTG1IP, PXDC1, RAB17, RBP2, REEP6, REG3A, RETSAT, RHBG, RHOD, RILP, RNF13, RUFY3, RXRA, S100G, SAR1B, SAT1, SCO2, SCP2, SEC23A, SEMA4G, SFT2D2, SH3TC1, SHPK, SIDT2, SLC11A2, SLC13A2, SLC15A1, SLC16A5, SLC18B1, SLC22A1, SLC23A2, SLC25A34, SLC25A36, SLC25A45, SLC26A3, SLC26A6, SLC28A1, SLC2A9, SLC31A1, SLC34A2, SLC39A4, SLC39A5, SLC3A1, SLC43A2, SLC46A1, SLC51A, SLC51B, SLC5A11, SLC5A9, SLC6A4, SLC7A7, SLC7A8, SLC7A9, SLC9A2, SLC9A3, SMPDL3A, SNX9, SOAT2, SOWAHA, SPHK1, SPINT1, SPNS2, SPSB1, ST3GAL4, STOM, STX12, SULT1B1, SULT2B1, TAX1BP3, TBC1D22A, TBC1D24, TCN2, TEP1, TFG, TGFBI, THNSL2, TICAM1, TM4SF5, TM6SF2, TMEM106A, TMEM120A, TMEM135, TMEM139, TMEM230, TMEM236, TMEM252, TMEM253, TMEM37, TMEM82, TMEM86A, TOB1, TOR1AIP2, TREH, TRIM31, TSC22D3, TSPAN15, TSTD1, TUBAL3, TXNDC17, TYMP, UGDH, UGT1A1, UGT2A3, UPP1, URGCP, VAT1, VIPR1, VMP1, VWCE, XDH, XKR9, XPNPEP1, ZDHHC7, ZFYVE21, ZZEF1
Column: 41467_2024_47227_MOESM3_ESM.xlsx-Sheet1-ENTEROCYTE_Nusse_2018; 41467_2024_47227_MOESM18_ESM.xlsx-Supp_1d_NES_Selected-Unnamed_10

Genes (8): DLL1, ELF3, KLF4, MUC5AC, MUC5B, SPDEF, SPINK4, TFF3
Column: 41467_2024_47227_MOESM3_ESM.xlsx-Sheet1-Mucosecreting_Hs; 41467_2024_47227_MOESM18_ESM.xlsx-Supp_1d_NES_Selected-Unnamed_11

Genes (320): A4GALT, ABCC3, ABHD16A, ABHD2, ACACB, ACOT7, ACSL4, ACSS2, ADAM22, ADCY5, AGT, AK7, AKR1B10, ALDH2, ALDH3A2, ALKBH7, ALOX5, ALOX5AP, ANGEL1, ANKRD12, ANXA11, APOBEC1, ARAP2, ARF3, ARHGAP4, ARHGAP8, ARHGEF2, ARHGEF28, ARL5A, ARPC5, ATAT1, ATP13A2, ATP2A3, ATP6AP1, ATP6V1D, ATP8A1, ATXN1, AVIL, B4GALT4, B4GALT5, BASP1, BCL2L14, BMP2, BMX, BUB3, CABLES2, CACHD1, CACNA2D2, CALML4, CAMK2B, CAMTA2, CAP1, CAPG, CARD10, CBLB, CBR3, CCDC68, CD300LF, CD37, CDHR5, CDKN1A, CHDH, CHI3L1, CIB2, CKAP4, CLIC4, CLMN, CMIP, CMTM3, COPRS, CPEB4, CPM, CPNE5, CPVL, CROT, DAPP1, DCP1B, DDAH1, DDAH2, DMXL2, DPYSL2, DSP, DTNB, DUSP14, DVL1, EHF, ENC1, EPHA4, EPPK1, ESPN, ESYT1, ETHE1, FAM171A1, FAM221A, FES, FNBP1, FOLR1, FRYL, FUT2, GABARAPL2, GALK1, GCNT1, GDE1, GFI1B, GIMAP1, GLYCTK, GNA14, GNAI2, GNG13, GPCPD1, GPRC5A, GPRC5C, GYS1, HAP1, HCK, HEBP1, HIVEP2, HK1, HMX2, HMX3, HOMER3, HPGDS, HSBP1, HSF2, HSPA4L, IFNAR2, IFT25, IL13RA1, IL17RB, ILDR1, INPP5B, INPP5D, INPP5J, IQSEC1, ITPR2, KALRN, KCND3, KCNQ4, KCTD12, KCTD13, KCTD15, KIF21B, KIT, KLF3, KLF6, KLHL28, KRT23, LCA5, LIMA1, LIMD2, LMBR1, LMTK2, LPCAT4, LRCH4, LTC4S, LYN, LZTS2, MAN2A1, MAP1A, MAP4K4, MATK, MGST3, MICAL1, MICAL3, MN1, MSI2, MTMR11, MYADM, MYO1B, MYO6, MYRFL, MYZAP, NARF, NAV2, NCF2, NDUFAF3, NSF, NUDT14, OAS2, OGDHL, OPN3, OTUD7B, P2RX1, PACS2, PALLD, PDCL, PDE6D, PDE9A, PFKFB3, PGM2L1, PHLDA1, PIGC, PIK3R3, PIM3, PIP5K1B, PKP1, PLA2G4A, PLCB2, PLCG2, PLD2, PLEK, PLEKHG5, PLEKHO2, PLEKHS1, PLK2, PNPLA3, PNPLA6, POU2F3, PPARG, PPP1R14C, PPP3CA, PPT1, PRCP, PROX1, PRR15, PRR5-ARHGAP8, PRSS53, PSD3, PSTPIP2, PTGS1, PTPN6, PTPRJ, PYGL, RAB4B, RAB5B, RABGAP1L, RAC2, RBM38, RDX, RGS13, RGS14, RGS19, RGS2, RGS22, RHBDF1, RHOC, RHOG, RILPL2, RIT1, RMND5A, RUNX1, S100A11, SAMD14, SCAND1, SEC14L1, SERPINI1, SFXN3, SH2D7, SHKBP1, SIAE, SKAP2, SLC16A2, SLC25A12, SLC26A2, SLC27A1, SLC41A3, SLC9A9, SLCO4A1, SMTN, SNRNP25, SOCS1, SORT1, SPA17, SPIB, SPIRE2, SSX2IP, ST18, STARD5, STAT2, STK38, STK40, STOX2, STRADA, STRIP2, STX3, SUCNR1, SUFU, TAS1R3, TBCB, TCTA, TEAD1, TIPARP, TM4SF4, TMEM116, TMEM121, TMEM141, TMEM158, TMEM160, TMEM176A, TMEM176B, TMEM229A, TMEM45B, TMEM65, TMEM74B, TMEM9, TNFAIP3, TOR4A, TPPP3, TRIB2, TRIM38, TRIM40, TRPM5, TSPAN6, TTLL10, TTLL11, TTLL7, TUBA1A, TXNDC16, UBTD1, UNC5B, USP49, VAMP8, WDFY2, WDR7, WNK2, YPEL2, YPEL3, ZDHHC17, ZFHX3, ZNF512B
Column: 41467_2024_47227_MOESM3_ESM.xlsx-Sheet1-TUFT_Nusse_2018; 41467_2024_47227_MOESM18_ESM.xlsx-Supp_1d_NES_Selected-Unnamed_12

Genes (88): ADAM9, AHNAK, AHNAK2, ANXA11, ARFGAP3, B4GALNT3, B4GALT1, BAIAP2L1, BMP2, CAMK2N1, CD55, CD59, CD68, CDA, CDCP1, CDKN2B, CEACAM1, CGN, CLIC3, CXCL16, CYP3A5, DDR1, DUSP5, EFNB1, EMP1, EPS8L1, EZR, FA2H, FLNB, GBP3, GJB3, GPRC5A, HEBP2, ITGA2, ITGA3, ITGB1, ITGB4, JUP, KLK10, KRT80, LAMA3, LAMB3, LAMC2, LIPH, LMO7, LRP10, MISP, MUC13, MXD1, MYH14, MYOF, PCDH1, PDZK1IP1, PINK1, PLAUR, PLEC, PPARD, PPP2CB, PRSS22, PTK6, PTPRH, RHOF, RIOK3, RNF103, RRAS, SDCBP2, SEMA3B, SERINC2, SLC2A1, SLC44A4, SLC6A8, SLPI, SMAD3, SNX9, SPINT1, STK24, TIMP2, TINAGL1, TJP3, TM4SF1, TMBIM1, TMPRSS2, TMPRSS4, TNFRSF21, TSPAN1, TSPAN3, UGCG, USP53
Column: 41467_2024_47227_MOESM3_ESM.xlsx-Sheet1-coreHRC_100_EpiCore; 41467_2024_47227_MOESM18_ESM.xlsx-Supp_1d_NES_Selected-Unnamed_13

Genes (191): AAAS, ABCC4, ABHD4, AHNAK, AK1, AKAP13, AKR1B10, ALCAM, ANXA1, ANXA3, ANXA5, AQP5, ARHGAP44, ARHGEF3, ARL4C, B9D1, BASP1, BAX, BTG2, CAMKK1, CAPN2, CAPN5, CCNG1, CCP110, CD14, CD44, CD55, CDH13, CGNL1, CKAP2, CLCF1, CLIC3, CLU, COL18A1, COL4A1, COL4A2, CPT1C, CRYAB, CTSH, CXCL16, DAPK1, DCXR, DDAH1, DHH, DUSP22, DYRK3, ECM1, EDA2R, EFNA5, EMP1, EMP2, ENAH, ENDOD1, EPHA4, EPN3, EPS8L1, EREG, EXOC4, FABP5, FKBP9, FLNC, FLOT2, FMNL2, FOSL1, FOXQ1, FRMD6, FXYD3, GADD45B, GATM, GCNT1, GCNT3, GJB3, GLIPR1, GLIS3, GNAI1, GPC1, GPR137B, GPX2, GSN, GTSE1, HS6ST2, HSPA2, HSPB1, HYAL1, ICAM1, ID2, IFT57, IL17RE, IL1RN, IL33, ILDR1, INF2, ITGB4, KCNN4, KIFC3, KLHL13, KLRG2, KRT23, KRT4, KRT7, LAMA3, LAMC2, LAPTM5, LMNA, MBOAT1, MCAM, MDM2, MGMT, MLKL, MRAS, MSANTD3, MSLN, NCMAP, NOXO1, OSBPL5, P2RY2, P2RY6, PAQR8, PDLIM4, PDLIM7, PDZK1IP1, PHLDA2, PHLDA3, PIR, PLAT, PLAUR, PLCD3, PLEKHS1, PLK2, PMEPA1, PMM1, PPIC, PPL, PRSS22, PSAPL1, PSCA, PSRC1, PTP4A3, RAB11FIP5, RAB27B, RBMS1, RGS17, RGS19, RHOD, RPS19, S100A14, S100A16, S100A4, S100A6, SAMD5, SCEL, SCMH1, SERPINB5, SERPINH1, SGCB, SH3BGRL2, SH3KBP1, SLC39A10, SLC44A2, SLC45A3, SLC4A11, SLCO4A1, SORL1, SPATA6, STX11, SUSD4, SYT8, TACSTD2, TBC1D2, TIMP2, TINAGL1, TLR4, TMEM40, TNNI2, TNS4, TSPAN2, TSPAN4, TSPAN6, TTC9, TUBB6, USP46, VAMP5, VANGL1, VNN1, VSIG1, WFDC2, WNT4, WTIP, WWC2, WWTR1, ZMAT3
Column: 41467_2024_47227_MOESM3_ESM.xlsx-Sheet1-Fetal_signature_mustafa; 41467_2024_47227_MOESM18_ESM.xlsx-Supp_1d_NES_Selected-Unnamed_14

Genes (7): ASCL2, AXIN2, EPHB2, LGR5, OLFM4, RGMB, SMOC2
Column: 41467_2024_47227_MOESM3_ESM.xlsx-Sheet1-Lgr5_ISC_refined; 41467_2024_47227_MOESM18_ESM.xlsx-Supp_1d_NES_Selected-Unnamed_15

Genes (230): ABCC4, ADAT2, AGPAT5, AGPS, ALDH1B1, ANLN, ARID5B, ASF1B, ASPM, AURKA, AURKB, BAG2, BIRC5, BLM, BLMH, BORA, BRCA1, BUB1, BUB1B, BZW2, CBR1, CCNA2, CCNB1, CCNE1, CCNE2, CCNF, CDC25A, CDC45, CDC6, CDC7, CDCA2, CDCA5, CDCA8, CDKN3, CENPA, CENPH, CENPI, CENPN, CENPU, CEP55, CHAC2, CHAF1A, CHEK1, CHP2, CHSY1, CKAP2, CLDN2, CLSPN, CMSS1, CNOT10, CPS1, DBF4, DCLRE1B, DEPDC1B, DIAPH3, DLAT, DLGAP5, DMBT1, DNA2, DSCC1, DTL, DUT, E2F2, E2F3, ECHDC1, ECT2, EIF5A2, EPHB1, EPN3, EXO1, FANCA, FANCD2, FANCI, FAS, FDXACB1, FEN1, FKBP5, GAL, GART, GEN1, GFM2, GINS1, GINS3, GINS4, GJB2, GP2, GPD1L, GSTCD, GTSE1, HADH, HAUS5, HELLS, HJURP, HMGB2, HMMR, HNRNPD, HOMER1, HS6ST2, IDH3A, IPO5, IQGAP3, KIF11, KIF14, KIF20B, KIF23, KIF26A, KIF2C, KNSTRN, KNTC1, LAP3, LCORL, LDHC, LDLRAD3, LMNB1, LRP8, LSM5, LTV1, LYAR, MAD2L1, MAGOHB, MCM10, MCM2, MCM3, MCM4, MCM6, MCM8, MCMDC2, MELK, MIS18A, MIS18BP1, MKI67, MND1, MSH2, MTBP, MYCN, NAT8, NCAPD3, NCAPG, NCAPG2, NCAPH, NDC1, NDC80, NEK2, NFIA, NHLRC1, NOTCH2, NUDT21, NUP35, OIP5, OPA1, ORC6, PANK1, PARPBP, PBK, PCNA, PDP2, PIF1, PIGR, PLAU, PLK4, PM20D2, PNLIPRP2, POLE2, POLQ, POLR1E, POP1, PRC1, PRKX, PRPS1, PSAT1, PSPH, PTPRO, RACGAP1, RAD51, RAD51AP1, RAD51C, RBKS, RFC3, RMI2, RRM1, RRM2, RRP1B, SACK1D, SAE1, SASH1, SASS6, SEPHS1, SHCBP1, SIAE, SKA1, SKA2, SKA3, SLC16A1, SLC18B1, SLC1A4, SMC2, SMC4, SMC6, SNRPD1, SPC24, SPC25, SPTBN1, STMN1, SULF2, SUV39H1, TBC1D31, TCF19, TICRR, TIPIN, TMEM183A, TMEM64, TOP2A, TPX2, TRIM37, TRIP13, TRMU, TTF2, TTK, TTL, TYMS, UBE2C, UGT2A3, UHRF1, UNG, USP1, VRK1, WDR12, XRCC2, ZW10, ZWINT
Column: 41467_2024_47227_MOESM3_ESM.xlsx-Sheet1-POLR1A_High; 41467_2024_47227_MOESM18_ESM.xlsx-Supp_1d_NES_Selected-Unnamed_16

Genes (62): BCL6, BOC, CAD, CBX1, CCDC66, CCDC91, CD44, CENPB, CEP97, CLU, CNNM1, CSNK1E, CWF19L2, EDN1, EMP2, EPHA4, EXOSC10, FAM222A, FANCG, FGFRL1, GTF2F1, HMGCS2, HS2ST1, HSD17B14, IFT27, IGF1R, KDM5A, KIF12, KIF1C, KIF2A, LAMC1, LIMK2, MAD2L2, MAN2A2, MBD4, MEX3A, MFGE8, MID1, MSI1, NAV2, PHF14, PHGDH, PNLIPRP2, PPIG, PTPRS, RAD50, RASSF10, RGS12, RPL13, SLC29A1, SLC44A2, SORCS2, SOX4, TCF3, TLR2, TLX2, TMEM107, TMEM132A, TRIM44, WWOX, ZDHHC14, ZSCAN2
Column: 41467_2024_47227_MOESM3_ESM.xlsx-Sheet1-Mex3aHI_LGR5hi; 41467_2024_47227_MOESM18_ESM.xlsx-Supp_1d_NES_Selected-Unnamed_17

Genes (143): ANLN, AQP3, ARL13B, AS3MT, ATAD5, AURKB, BIRC5, BRCA1, BUB1, BUB1B, C18orf54, CACNA2D2, CBFA2T3, CCDC15, CCNA2, CCNB1, CD200, CD44, CDC20, CDC25A, CDC6, CDC7, CDK6, CDT1, CELSR1, CENPH, CENPI, CENPK, CENPM, CENPN, CEP78, CHAF1B, CHEK1, CHRNA3, CHRNA5, CKAP2L, CNTLN, CTNNAL1, CYP1B1, DCLRE1B, DENND5A, DEPDC1, DHFR, DSCC1, DUSP10, E2F7, E2F8, ECT2, EIF2AK4, ERCC6L, ERG, ESCO2, EXO1, FANCA, FANCD2, FANCI, FEN1, FIGNL1, FRZB, FUT1, GINS1, GINS2, GTSE1, HELLS, HS6ST2, IFT56, IL17RB, IQGAP3, KATNAL1, KIF11, KIF14, KIF18B, KIF23, KNTC1, LRP8, MAD2L1, MCM10, MCM2, MCM6, MCM7, MDFIC, MSH6, MTBP, MYCN, NAP1L1, NCAPG, NCAPG2, NEIL3, NEK2, NPHP1, NRM, NUP210, NUSAP1, OIP5, PAK6, PBK, PDGFC, PLK4, PMP22, POU2AF1, PRC1, PRIM1, PRSS21, PSAT1, RAD51, RAD51AP1, RAD54B, RBL1, RETNLB, RFC3, RGS10, RRM1, RRM2, SACK1D, SAMD5, SESTD1, SETD7, SLC24A3, SLCO5A1, SLFN13, SMC2, SNX10, SORBS1, SPC25, STIL, STOX1, SYNE1, TACSTD2, TCF19, TFPI, TK1, TOP2A, TROAP, TYMS, UBE2T, UHRF1, ULK2, USP13, VANGL2, VRK1, WDHD1, WDR76, ZNF367
Column: 41467_2024_47227_MOESM3_ESM.xlsx-Sheet1-Proliferation; 41467_2024_47227_MOESM18_ESM.xlsx-Supp_1d_NES_Selected-Unnamed_18

Genes (53): ALPP, ANLN, ARHGEF39, ASPM, AURKA, BORA, BUB1, CCNB1, CCNB2, CCNF, CDC20, CDC25B, CDC25C, CDCA3, CDKN3, CENPA, CENPE, CENPF, CEP55, CKAP2, CKAP2L, DDIAS, DLGAP5, EFCAB11, GJB3, GTSE1, HMMR, KIF14, KIF18A, KIF18B, KIF20A, KIF20B, KIF22, KIF23, KIF2C, KNSTRN, MELK, MIS18BP1, NEK2, NRARP, OSCP1, PARPBP, PIF1, PLK1, PRC1, PRR11, PSRC1, SHCBP1, SLC28A3, SPC25, TLR1, TPX2, TROAP
Column: 41467_2024_47227_MOESM3_ESM.xlsx-Sheet1-Ki67_HvL; 41467_2024_47227_MOESM18_ESM.xlsx-Supp_1d_NES_Selected-Unnamed_19

Paper: PMC11026456
